Paper: PMC6017545
Gene lists read by software from the paper's tables and supplementary files (Rummagene). Names were converted to human gene symbols, whatever the organism studied; row order is not kept.

Column: molecules-23-00059.nxml--Kinase
Caption: hand, compound 2 was inactive against BRK, LYN B, and SRC as shown in **Table 2**  The protein kinase inhibition of compound 2 and imatinibCompound 2ABL1BRKBTKCSKFYN ALCKLYN BSRC
Genes (6): ABL1, BTK, CSK, LCK, PTK6, SRC
